Gene lists read by software from the paper's tables and supplementary files (Rummagene). Names were converted to human gene symbols, whatever the organism studied; row order is not kept.

Genes (6): CNR1 CNR2 FAAH MGLL NAPEPLD RPS16
Column: Table_1.DOCX-0-Gene
Caption: PCR Kit (Cat# 1725274, Biorad; Italy) detection technique and specific primer sequences reported in **Supplementary Table 1**  Click here for additional data file

Paper: PMC9614236
